Gene lists read by software from the paper's tables and supplementary files (Rummagene). Names were converted to human gene symbols, whatever the organism studied; row order is not kept.

Genes (169): A1BG A2M ACTB ACTC1 AFM AGT AHSG ALB AMBP ANG APCS APMAP APOA1 APOA2 APOA4 APOB APOC1 APOC2 APOC3 APOC4 APOD APOE APOF APOH APOL1 APOM ATRN AZGP1 BCHE BTD C1QA C1QB C1QC C1R C1RL C1S C2 C3 C4A C4B C4BPA C4BPB C5 C6 C7 C8A C8B C8G C9 CA1 CD14 CD5L CFB CFD CFH CFHR2 CFHR4 CFI CFP CLEC3B CLIP2 CLU CNDP1 COMP CP CPB2 CPN1 CPN2 CST3 ECM1 EFEMP1 ENPP2 F10 F11 F12 F13A1 F13B F2 F5 F9 FBLN1 FCGBP FCGR3B FCN2 FCN3 FETUB FGA FGB FGG FN1 GC GP1BA GPLD1 GPX3 GSN HABP2 HBA1 HBB HBD HGFAC HP HPR HPX HRG IGF2 IGFALS IGFBP3 IGLL1 ITIH1 ITIH2 ITIH3 ITIH4 JCHAIN KLKB1 KNG1 LAMP2 LBP LCAT LCP1 LGALS3BP LPA LRG1 LUM LYZ MASP1 MASP2 MBL2 MST1 ORM1 ORM2 PF4V1 PGLYRP2 PI16 PIGR PLG PLTP PON1 PPBP PRDX2 PRG4 PROC PROS1 PROZ QSOX1 RBP4 SAA1 SAA4 SELENOP SELL SERPINA1 SERPINA10 SERPINA3 SERPINA4 SERPINA5 SERPINA6 SERPINA7 SERPINC1 SERPIND1 SERPINF1 SERPINF2 SERPING1 SHBG TF TGFBI THBS1 TMEM198 TTR VTN VWF
Column: 40364_2024_583_MOESM2_ESM.xlsx-1_LC-MS_Data-Unnamed_2

Paper: PMC11057169
